Gene lists read by software from the paper's tables and supplementary files (Rummagene). Names were converted to human gene symbols, whatever the organism studied; row order is not kept.

Genes (9): ABCD3, ACADL, ACADM, ACOX1, CAT, CS, HMGCL, HMGCS1, KLK15
Column: 40104_2024_Article_1104.nxml-Table_9-Genes

Paper: PMC11619605
